Paper: PMC10713533
Gene lists read by software from the paper's tables and supplementary files (Rummagene). Names were converted to human gene symbols, whatever the organism studied; row order is not kept.

Column: 41419_2023_6352_MOESM11_ESM.docx-0-ACTB
Caption: on material and methods is available in Supplementary Information and Supplementary Tables 1 and **2**  Supplementary Table S2
Genes (7): HSPA1A APBA3 HSPA6 HIF1A HSPA1B DNAJB1 ACTB
